Paper: PMC12313672
Gene lists read by software from the paper's tables and supplementary files (Rummagene). Names were converted to human gene symbols, whatever the organism studied; row order is not kept.

Column: Table1.xlsx-12935_2021_1928_MOESM3_ESM-gene
Genes (428): ACTL6A, ACTL6B, ACTR6, AKAP8, AKAP8L, ANP32E, APBB1, ARID4A, ARID4B, ARRB1, ASH1L, ASH2L, ATAD2B, ATG5, ATM, ATRX, ATXN3L, AUTS2, BAZ2A, BCOR, BEND3, BMI1, BRCA1, BRCA2, BRD1, BRD2, BRD3, BRD4, BRD7, BRD8, BRD9, BRDT, BRPF1, BRPF3, C6orf89, CAMK2D, CARM1, CBX2, CBX4, CBX5, CBX8, CCNB1, CDC73, CDK9, CDY1, CDY1B, CDYL, CDYL2, CENPA, CENPC, CENPH, CENPI, CENPK, CENPL, CENPM, CENPN, CENPO, CENPP, CENPQ, CENPS, CENPT, CENPU, CENPW, CENPX, CHD1, CHD5, CHD8, CHEK1, COPRS, CRTC2, CTBP1, CTCFL, CTNNB1, CTR9, CUL4B, CXXC1, DDB1, DDB2, DMAP1, DMRTC2, DNMT1, DNMT3B, DOT1L, DPF2, DPPA3, DPY30, DR1, DRD1, DTX3L, DYDC1, DYDC2, EED, EHMT1, EHMT2, ELK4, EP300, EP400, EPC1, EZH1, EZH2, EZHIP, FAM156A, FAM156B, FBL, FBLL1, FMR1, FOXP3, GATA3, GCG, GFI1, GLYR1, H1-2, H1-3, H1-4, H1-5, H2BC1, H4C1, H4C11, H4C12, H4C13, H4C14, H4C15, H4C2, H4C3, H4C4, H4C5, H4C6, H4C8, H4C9, HAT1, HCFC1, HDAC1, HDAC11, HDAC2, HDAC3, HDAC4, HDAC5, HDAC6, HDAC7, HDAC8, HDAC9, HJURP, HR, HSF4, IL1B, ING1, ING2, ING3, ING4, ING5, IRF4, ITGB3BP, IWS1, JADE1, JADE2, JADE3, JARID2, JMJD1C, JMJD7, KANSL1, KANSL1L, KANSL2, KANSL3, KAT14, KAT2A, KAT2B, KAT5, KAT6A, KAT6B, KAT7, KAT8, KDM1A, KDM1B, KDM2A, KDM2B, KDM3A, KDM3B, KDM4A, KDM4B, KDM4C, KDM4D, KDM4E, KDM5A, KDM5B, KDM5C, KDM5D, KDM6A, KDM6B, KDM7A, KDM8, KMT2A, KMT2B, KMT2C, KMT2D, KMT2E, KMT5A, KMT5B, KMT5C, KNL1, KPNA7, L3MBTL1, L3MBTL2, LDB1, LEF1, LEO1, LIF, LMNA, LRRK2, LRWD1, MACROH2A1, MAP3K7, MAPK3, MBIP, MBTD1, MCM3AP, MCRS1, MEAF6, MECOM, MECP2, MEN1, MIS18A, MIS18BP1, MLLT3, MORF4L1, MORF4L2, MPHOSPH8, MSH6, MSL1, MSL2, MSL3, MSL3B, MTF2, MUC1, MYB, MYOD1, NAA40, NAA50, NAA60, NAP1L2, NASP, NCAPD3, NCAPG2, NCOA1, NELFE, NOC2L, NPM1, NR1H4, NSD1, NSD2, NSD3, NTMT1, OGT, OIP5, OTUB1, PADI1, PADI2, PADI3, PADI4, PADI6, PAF1, PAGR1, PAX5, PAXIP1, PCGF1, PCGF2, PCGF3, PCGF5, PCGF6, PER1, PER2, PHF1, PHF13, PHF19, PHF2, PHF20, PHF8, PHIP, PIH1D1, PINK1, PIWIL1, PIWIL2, POLE3, POLE4, PRDM12, PRDM13, PRDM14, PRDM16, PRDM2, PRDM4, PRDM5, PRDM6, PRDM7, PRDM9, PRKD1, PRKD2, PRMT1, PRMT2, PRMT5, PRMT6, PRMT7, PRMT8, PSME4, PTMA, PWP1, PYGO1, PYGO2, RAG2, RBBP4, RBBP5, RBBP7, RCOR1, REST, RIF1, RING1, RIOX1, RIOX2, RLF, RNF168, RNF2, RNF20, RNF40, RNF8, RPS6KA4, RPS6KA5, RRP8, RSF1, RTF1, RUVBL1, RUVBL2, RYBP, SDR16C5, SET, SETD1A, SETD1B, SETD2, SETD3, SETD5, SETD7, SETDB1, SETDB2, SETMAR, SFPQ, SGF29, SIN3A, SIRT1, SIRT2, SIRT6, SIRT7, SKIC8, SKP1, SMAD4, SMARCA4, SMARCA5, SMARCAD1, SMARCB1, SMYD1, SMYD2, SMYD3, SNCA, SNW1, SPHK2, SPI1, SPIN1, SPIN2A, SPIN2B, SPIN3, SPIN4, SPTY2D1, SRCAP, SUPT3H, SUPT6H, SUPT7L, SUV39H1, SUV39H2, SUZ12, SYCP3, TADA1, TADA2A, TADA3, TAF1, TAF10, TAF12, TAF1L, TAF5L, TAF6L, TAF7, TAF9, TAF9B, TDRD3, TET2, TET3, TNP1, TNP2, TP53BP1, TRIM16, TRIM24, TRIM37, TRIP12, TRRAP, TTLL12, TWIST1, UBE2A, UBE2B, UBE2E1, UBE2N, UBR2, UBR5, UHRF1, USP22, UTY, VEGFA, VPS72, VRK1, WAC, WBP2, WDR5, WDR5B, WDR70, WDR82, YEATS2, YEATS4, ZMPSTE24, ZMYND11, ZMYND8, ZNF274, ZNF335, ZNF451, ZNHIT1
